Paper: PMC11727661
Source: Rummagene, which extracts columns of genes from supplementary tables. Genes are given as human symbols even where the study used another organism, and not in the table's order.

Column: ijms-25-13682.nxml-Table_1-Gene_Name
Genes (7): CD86 CSF1 CX3CR1 GAPDH ITGAX TMEM119 TREM2
